Paper: PMC11987237
Gene lists read by software from the paper's tables and supplementary files (Rummagene). Names were converted to human gene symbols, whatever the organism studied; row order is not kept.

Column: 12906_2025_Article_4867.nxml-Table_2-Gene
Genes (5): BCL2 GAPDH IL6 NFKB1 TNFSF9
